Paper: PMC4823068
Gene lists read by software from the paper's tables and supplementary files (Rummagene). Names were converted to human gene symbols, whatever the organism studied; row order is not kept.

Column: oncotarget-07-2734-s003.xlsx-minimalistGeneExpressionResults-SYMBOL
Caption: 8 overlap with the 13 induced by the PLX4720-masitinib combination (Supplementary Figure S4 and **Supplementary Table S2**)
Genes (234): HEY1, ATL1, CLDN1, REM1, TMEM200A, TBC1D4, STOX2, UCN2, IL1A, PTHLH, MYEOV, MRGPRX3, CGN, FOS, CCNA1, NRROS, FZD8, TRIB3, RHOB, CCL20, RASL12, CLDN20, HES1, PLCL1, CLEC2B, NUDT7, ABHD4, UAP1L1, GFRA2, FHDC1, WSCD1, C1orf54, CEBPB, PDGFA, COBL, LDLR, PDGFRL, SLC25A24, SSBP2, MAGEA1, DLC1, HPCAL1, UPP1, CHSY3, WNK4, SERPINB8, ANKRD24, HIPK2, TNFRSF12A, AEN, C14orf93, SIK1, CEBPD, EGR1, PRKAG2, FERMT3, DUSP6, ADAMTS9, SLC25A42, EML1, RASD1, CITED2, WIPF1, ACTBL2, FCHSD2, ALDH3A2, DDIT4, FHOD3, IRAK2, ABI3BP, PTPRN2, TFAP2C, SPRED2, PLEKHS1, FOXO4, SELENOK, PLAUR, GDF15, HOXB8, KRTAP2-1, C19orf12, ETV4, CDK6, C12orf76, CPN1, CDC42EP3, FOSL1, MC1R, CABLES1, PPP1R14C, SLC16A3, KCTD14, ZNF689, CDKN2A, C14orf132, FAXC, LYSMD1, CXCL8, PDE4B, MAG, RASD2, ZCWPW1, ARL4A, SLC2A3, PLD6, CSF2, PRSS54, FOXN3, RGS16, THBS2, PTGS2, ST8SIA5, ABHD17C, SOX11, SLC14A1, NEDD4L, ASIC3, TXK, PRR16, ARHGEF3, SEMA4B, TPST1, AK5, ARL15, PMAIP1, MIMS1, BMF, EREG, CCN2, BDKRB2, DMRT2, ZNF365, VEGFC, EHD4, SEMA5A, TRIB1, ANO1, KIF1A, RASA3, SWAP70, MYCN, CIART, JMY, TENT5B, UBASH3B, EGR3, VDR, RPS29, CIMIP2C, SPRY2, TNFRSF11B, ACVR1, PRDM8, CIRSR, MOAP1, CITED4, TMEFF2, MED14, RNF212, ANKS1A, DEPP1, IL1B, APCDD1, THEM4, ADRB2, IER3, GRK5, LEAP2, TM4SF18, POLR3G, DUSP14, HBEGF, NRG1, TGFA, CSF2RA, EFNA1, SLCO2A1, ABTB2, VIPR1, NR3C1, MAFF, FBXO15, KRT34, FAM89A, SAMD5, SOX13, NTF3, STK10, NR2F1, ENTREP1, TMEM117, CHSY1, BCAS1, RND3, PHLDA2, STC2, JPH1, CGA, SPRY4, SPATA7, PLPP3, YPEL3, CRISPLD2, ERRFI1, XAGE2, TRIOBP, KCNN4, COL13A1, PHLDA1, ZFTRAF1, GJA1, VGLL3, CXCL1, HOXB2, PLAU, KCTD5, OLIG2, TSPAN14, CCT6B, ATG14, KCNG1, CD200, RBAK, MTURN, SLC20A1, ST3GAL5, FAXDC2, CXCL14, MANSC1, CCND1, SPRY1, KLF13, CITED1, CCNG2
